Gene lists read by software from the paper's tables and supplementary files (Rummagene). Names were converted to human gene symbols, whatever the organism studied; row order is not kept.

Genes (6): BCL10 CARD10 CARD11 CARD14 CARD9 MALT1
Column: v1.xml-Table_II-Paralog

Paper: PMC9643607
